Paper: PMC10209472
Source: Rummagene, which extracts columns of genes from supplementary tables. Genes are given as human symbols even where the study used another organism, and not in the table's order.

Column: ERJ-01585-2022.Tables.xlsx-Table_S1-Unnamed_3
Genes (35): GRM8 ERBB4 KNDC1 TSKU PDE1C MLN CELF4 JADE2 FTO FOXP2 DCC ADARB1 COL16A1 MAML3 BCL11A ELAVL2 CDH13 PGPEP1 NEGR1 TMEM106B PDE4B PCDH9 KCNG2 PTPRT SLC39A8 NEBL TAFA5 TERF1 BLTP3A NCAM1 CA10 HIVEP2 RERG SORCS3 SDK1

Column: ERJ-01585-2022.Tables.xlsx-Table_S2-Unnamed_3
Genes (16): MAD1L1 DEPTOR NPRL3 KIF15 KNL1 ZKSCAN1 TERT DSP AKAP13 MUC5B RTEL1 DPP9 STMN3 FAM13A ATP11A IVD
